Paper: PMC4288203
Gene lists read by software from the paper's tables and supplementary files (Rummagene). Names were converted to human gene symbols, whatever the organism studied; row order is not kept.

Column: gku1318.nxml--Unnamed_1
Caption: deSNPs with liver TF binding sites directly. For that purpose, we used 59 available HepG**2**  Enrichment of SNPs in ChIP-seq peaks of TFs/P300/HDAC2TFHNF4AHDAC2RXRAHNF4GMXI1RAD21FOSL2SP1SIN3TBPCEBPBPOL2BHLHE40FOXA2FOXA1P300NFICTEAD4MBD4JUNDARID3MYBL2DnaseI
Genes (19): TBP, HDAC2, MXI1, TF, NFIC, FOXA1, RXRA, CEBPB, SP1, FOSL2, TEAD4, MYBL2, HNF4G, BHLHE40, FOXA2, HNF4A, RAD21, JUND, MBD4

Column: supp_gku1318_nar-02734-h-2014-File009.xlsx-Table_S1_ChIP-seq_reads-ChIP-seq_data_used_for_allele_preference_of_regulatory_factors
Caption: SUPPLEMENTARY DATA
Genes (33): ELF1, SRF, SP2, TEAD4, FOXA2, FOXA1, YY1, RXRA, ATF3, MAX, HDAC2, FOSL2, TAF1, CEBPD, USF1, ZBTB33, RAD21, NR2F2, CREB1, ZEB1, MBD4, HNF4A, NFIC, ZBTB7A, REST, CTCF, SP1, JUND, HEY1, HNF4G, CEBPB, MYBL2, TCF12

Column: supp_gku1318_nar-02734-h-2014-File009.xlsx-Table_S6_TFBS_enrichment-Unnamed_2
Caption: SUPPLEMENTARY DATA
Genes (18): HNF4G, HDAC2, MXI1, JUND, MBD4, FOSL2, FOXA2, NFIC, RAD21, BHLHE40, MYBL2, RXRA, TEAD4, SP1, CEBPB, TBP, HNF4A, FOXA1

Column: supp_gku1318_nar-02734-h-2014-File009.xlsx-Table_S11_fraction_of_SAPs-Table_S11
Caption: SUPPLEMENTARY DATA
Genes (20): FOSL2, FOXA1, SP1, HNF4G, MYBL2, RXRA, CREB1, JUND, FEN1, MAX, HDAC2, MBD4, NFIC, HEY1, HNF4A, TF, FOXA2, ZEB1, NR2F2, TEAD4
